Paper: PMC3865611
Gene lists read by software from the paper's tables and supplementary files (Rummagene). Names were converted to human gene symbols, whatever the organism studied; row order is not kept.

Column: v1.xml-Table_2-Gene
Genes (9): EGFR ERBB2 IDH1 NF1 PIK3CA PIK3R1 PTEN RB1 TP53

Column: v1.xml-Table_3-CNA
Genes (18): AKT3 CCND2 CDK4 CDK6 CDKN2A CDKN2B CDKN2C EGFR MDM2 MDM4 MET MYCN NF1 PDGFRA PIK3CA PRKN PTEN RB1
